Paper: PMC3640645
Gene lists read by software from the paper's tables and supplementary files (Rummagene). Names were converted to human gene symbols, whatever the organism studied; row order is not kept.

Column: v1.xml-Table_1-Gene
Genes (8): CLOCK, CRY1, CRY2, NPAS2, PER1, PER2, PER3, TIMELESS
